Paper: PMC9296070 (part 9 of 21)
Source: Rummagene, which extracts columns of genes from supplementary tables. Genes are given as human symbols even where the study used another organism, and not in the table's order.

Column: cd-21-0291_supplementary_table_4_suppst4.xlsx-GBM065_Re-4-Ensembl_Gene_ID
Caption: Click here for additional data file
Genes (877): PAMR1, ABCA3, CREBBP, LRRC18, SLC4A7, ENPP7, DDX47, SMG9, ANKLE1, CCDC157, HEATR5B, CNTN2, SUPT5H, INCENP, SYNE1, CHST3, SYT15, PTPN21, DYNC1H1, LANCL1, EOMES, UCP2, KRT76, DYNC2I2, TBC1D9, SEZ6L, UBA6, SLC1A3, POLH, CSPP1, NUBP2, LRPPRC, PPL, CDH19, INTS11, IGFL4, ACSL3, FCHSD2, SLIT1, C9orf57, SLC2A8, ITLN2, PCDH8, MAPK4, ADAMTS9, OR5D14, SMARCA2, AKAP8L, MYOF, GPRC5D, LHX2, CFI, PXDN, UGCG, RGS6, NUBPL, ACTR6, NXN, SORL1, CYP26B1, SNAPC4, ZNF263, MAP3K3, LRCH4, KRIT1, B4GALNT4, REG1B, INCA1, ZNF256, ATF7IP, CARD11, BRPF3, LRRN1, AMHR2, EIF1, CLSTN3, ACADS, STUB1, IKZF4, CDK12, REM2, IFT56, ATM, HCN2, CYP19A1, ZNF831, GRM8, ZNF112, CCDC92, POLE, THADA, AHCTF1, ADAMTS1, ABCG1, VEGFC, NCAPD2, RNF151, CCDC88B, SMARCA1, FUT7, TMEM70, CYP39A1, KDM5C, PPM1D, SLC27A5, PIGT, VPS33A, TRIP11, ZNF3, TH, TAF1A, TGM6, MYO1B, GNAI2, BCAR1, CAMK2N1, GALNT10, INO80, GPC4, LCAT, PNPLA2, DUOXA2, NES, PPP1R12B, SIX4, CACNA1E, PGP, PEX11A, EMD, SRGAP1, LUC7L, ICAM2, TEK, KMT2C, WDPCP, ZBTB38, LRRFIP2, RELA, CNNM2, OR51D1, ADAM17, RAB2B, HEATR6, UBE3C, F8, KLHL5, TEAD2, ARSD, OPN3, PEPD, DOP1A, INO80B, SEMA4D, SLC9A4, G3BP2, BMP8B, RP1L1, GAREM2, ACRBP, FCRL1, NECTIN2, ZNF277, FNBP1, KPLCE, JPH1, PKDCC, LPAR3, ZC4H2, BLTP2, CACNA1D, SIPA1L3, PACRGL, ADRA1D, GGPS1, BNIP1, TMPRSS9, SLC22A3, H2BC14, NBAS, TMEM94, DOHH, ARMCX2, ARFGAP2, PWWP2A, MAGI2, FAM13A, MTFR1, RBM12, FZD9, NUDT16L1, PIEZO2, P4HTM, INTS13, COX15, BIVM, HMGCR, AHDC1, ZNF157, COPB1, CAPN3, BRSK1, POLR2A, IDH1, DHTKD1, CLEC14A, CAMLG, RGPD3, FBN1, CABIN1, SULT1C4, TMEM115, MT2A, TAF4, MAN2A1, NUDC, TCF7L2, OBSL1, ZFHX3, ARHGAP36, SPTA1, WIZ, SERINC1, PFKM, ALDH16A1, CASR, MORF4L2, SLC26A11, AGPAT3, TRPC1, POC5, ADGRV1, MLN, SNTB1, DZIP3, NRG3, TFAP2E, CUBN, LRGUK, RHOA, TMEM107, METAP2, PCCA, WRNIP1, OBSCN, ETFDH, CDK15, HSPG2, ANGPT4, TFAP2C, CYP2F1, TRIM46, CHEK1, POU2F2, MAN1C1, SLC10A1, CCDC171, EXOC3L4, TET1, C4orf54, IRF2, MEGF8, PCIF1, PGM5, NOXRED1, COP1, LRRC47, CUL4A, BTN3A1, HS3ST6, DMWD, STMN3, RPAP3, GIPC1, C9, NXPH4, PBX1, ZFYVE1, TLN1, CSMD2, OR51L1, DAAM1, TOMM20, DCHS2, EYS, OR10G7, TRIM28, ITGB8, ZDHHC19, AP3B2, CELF3, DOCK6, GC, KCNH3, NID2, TMC1, ASTL, AIMP2, PLEKHH3, CAD, SF3B1, SRRM4, ZNFX1, NSMF, PPP6R1, ZNF33A, BHMT2, MRPL24, FAM78A, PRIM1, ZNF804A, PDK4, ARHGAP33, USP6, ZNF687, RHPN2, KCNG3, COL22A1, INF2, RBM25, CARD8, SUPV3L1, MAGEE2, UVSSA, TBL3, ST14, ITGA4, MICAL2, MCF2L, POLR2I, SLC5A11, MYH6, WDR3, IFNAR2, ZMYM3, DNAAF3, KIF1B, THOC2, BRICD5, NEB, HSPBP1, PDZRN3, BRCA2, FAT4, ZBTB21, CCDC50, LGALS9B, PTMA, KLHL4, CLIP3, KANK2, ZMYND19, ABCA4, RIN1, ZNF75D, EPPK1, ARHGAP35, AMOTL2, B3GLCT, SPINK5, HSPA4, CFAP92, BAZ2A, AQP4, FLRT3, UTP6, KIRREL1, CERT1, CERS4, RPS6KA2, TRIM29, GRWD1, OLFML2A, ADD2, CH25H, EPB41L4B, TMEM80, WHRN, RARA, TCEA2, ADCY10, GBF1, CTH, ASRGL1, POR, C2orf42, BSN, CNTNAP4, USP14, PLCG2, TP53BP2, WASHC2A, VWA1, LIMS1, BEND4, SLC23A1, IFT122, TRAPPC11, GPSM1, PAPOLA, ULK1, CTBP1, TAX1BP3, AP1S3, FAM222A, COL14A1, DEF6, NKX3-1, RTL1, TMTC3, ACO1, MPDZ, CDC45, MLC1, ITGBL1, CKAP4, PCDHB3, THNSL2, INPP4A, CLIP2, BTBD17, TG, ARMC5, EXOC1, PDS5A, SLC4A1, MIEF1, RAB5C, ZNF775, MGAT5B, CHAF1A, FAM181B, PM20D2, XIRP2, ZIM2, RBBP6, CAPN5, SLC9D1, DNAH2, PADI4, ATXN1L, ANKRD9, MLXIPL, TTF1, MAP3K4, ZNF750, PDGFRB, BACE2, MYO10, OTUD6A, ADGRF3, TJP2, USP32, KLC4, LOXHD1, FBN3, ABCB10, MTCL1, RRP12, SPRED2, MPRIP, PPFIBP2, GRIA4, VPS13D, CPN1, SSH2, BMP2K, GPR50, TRIO, PTX4, KLHDC7A, EFL1, ZC3H12A, DNAH9, ARSJ, INMT, DPYSL5, RIOK3, ZMIZ1, KATNA1, DOK5, SSTR5, UGT8, GATA5, NCAPH, PML, PLLP, CLCA2, ATP10D, RNF213, DOCK7, ANXA6, MTUS1, CLTC, EMILIN2, COL4A1, NLRC4, EBLN2, MCL1, ZNF41, IER5L, F2R, AP2S1, TUBA8, ALMS1, TEX11, FRYL, TAMM41, ZZEF1, SPTBN5, PSMD3, RIOX1, RASIP1, TAB2, RANBP3, TRPC4, CEACAM6, OR5D13, A2ML1, DNAH3, NUP188, SYN1, DMD, CDON, IQGAP1, KCNE5, TEP1, POLN, EMC10, CELSR1, WDR18, KMT2A, MZB1, CCT4, VCP, EIF1AD, VWCE, CDC23, NUBP1, MIER2, FER1L6, TMEM200A, TRIM3, PLA2G6, EHMT1, SEPTIN9, ANKMY2, CBX7, XRCC6, PDLIM2, RHNO1, SUGT1, NSD3, CORO1B, TARBP1, TAF7, ZBTB5, ASB9, MED15, TMEM201, STEAP2, NFATC2, MTHFD2L, ORC1, POC1B, APOA1, FADS3, DLD, PLXNA2, IQCN, MLF1, FMNL3, INPP5J, FGFR2, PARD3B, PSRC1, SEC16A, TFAP2B, NRAP, PRDM9, IL20RA, DUSP23, MSH6, NDUFS8, PODNL1, PQBP1, TMCO5A, DISP3, IGSF21, DYRK3, TRPM2, KCNH8, KCNQ4, COX6A2, RNF212, FOSL2, PUS1, CHRNA5, SNX8, AIFM3, TAFA1, CCR6, OR1K1, GALR3, LEPROTL1, SCN8A, DNAJC5G, SETD2, PINX1, SLC45A3, BCKDHA, TECTA, TP53RK, ETS2, PLEKHG4B, SYNE2, SREBF2, RAB3A, PHKB, FKBP6, DPEP3, NPHS1, CASKIN2, GGN, ZNF32, DCUN1D2, IQSEC2, UBR1, RIPK4, HR, KDM6B, EPHB4, MARS1, ARID1B, MFSD11, DKC1, POFUT4, CRB3, ATP4A, CRACD, FAM9C, ADCY6, MRPS34, PPEF1, NPC1, TP53, TFDP2, LCMT1, RABGAP1, PCNT, SLC13A2, OTUD3, GANAB, FAR2, ZNF711, CD101, JADE3, MDH1, GTF2H1, SHISA5, ANKRD12, CARS2, ADH1C, BPGM, KMT5C, ADCY7, MSX1, MANEA, ATP8B2, NWD1, ZFYVE16, CLBA1, FKRP, XPNPEP1, ZNF816, SLC24A2, STIM1, MORC1, SAP18, SLC43A3, CAPRIN2, SCP2, PCDH12, CCL20, EP400, ECPAS, RAF1, GALNT17, ADAMTS18, TBC1D2, TENT5D, NRG2, FAM131A, MRPS22, USP9Y, RNF169, ARFGAP1, URB1, BAP1, ITIH1, BDH1, PPARGC1B, CLPTM1L, VWA8, ATE1, ACKR1, SATB2, LMNTD2, CFAP298, DHODH, AGO3, TMEM254, ODAD4, PTPRS, KIDINS220, KLHL28, MAPK8IP2, NRROS, CS, R3HDM2, THOC6, TRAF2, PKN2, NT5C1B, FCMR, OOEP, RAB11FIP1, FASLG, TRAT1, LRTM1, TREX1, PHKA2, CHRNA3, PLA2G15, PFKL, SOHLH1, MOS, MFNG, COA8, FASN, RPL3, NOD2, RIMKLA, GP5, SPAG6, ITPR3, DST, SLC39A8, SLC5A7, RGS9, RUVBL2, ZNF551, PPFIA3, SLC26A5, USP3, SOD3, CDCP1, PYGM, THRA, MAN2B1, POLD1, KRTAP25-1, USP47, NCAN, PRPF3, NLRP4, SNX18, CLDN23, PPP6R2, KLHL26, VWA2, CSMD1, VTN, ASB16, PARP10, IL1RAP, PKD1L1, SSC5D, PBX4, CIITA, STIM2, ITPRIP, CPEB3, GFM2, IFT22, STRN, CUL9, PLCE1, PDLIM4, PNISR, JUNB, NFKBIZ, NOM1, KCNK3, NRK, GRIN2B, LRRN4CL, KCNMA1, ARFGEF1, XRCC1, TMPRSS2, ABL1, SBF1, PSME1, PCDHGC5, DGCR2, LY75, FLNB, MROH7, AMZ1, EML4, BMAL2, HSPBAP1, NUP214, DENND2B, ACACB, IRGQ, ILKAP, CILK1, MAZ, FAM193A, OR6K6, UNC5A, TGFB1, PCNX1, KCTD6, SLIT2, CEP350, VSIG2, FBH1, TMEM39B, DACT2, NHERF1, CTSE, ILDR2, JPH2, FES, NUDT14, STAT5B, BMPR1A, LPAR2, KLHL25, TGFB3, SPDEF, ARHGAP1, TAS2R38, TRPC4AP, ANXA9, ZNF618, AVIL, RCN3, UNC93B1, RBP3, TMEM52B, PYGB, CHTF18, HK2, RTP5, ALDH4A1, HUWE1, LRRFIP1, ANKAR, CPXM2, FAM110C, FOXK2, LTBP2, NCOR2, NISCH, CD36, GEMIN2, TRIM4, CCNI2, DGKZ, BAG5, NOTCH1, COX19, ZXDC, SPTLC2

Column: cd-21-0291_supplementary_table_4_suppst4.xlsx-GBM065_Re-4-Gene_Name
Caption: Click here for additional data file
Genes (879): MTHFD2L, HK2, CCDC171, SORL1, TMEM80, AMOTL2, KIDINS220, UBE3C, MORC1, ANKLE1, IGSF21, CLCA2, RAB2B, RIOX1, NOXRED1, PEX11A, CAPN5, RNF151, ILDR2, CTH, IKZF4, GRWD1, BAP1, PYGM, VPS33A, SPRED2, LRRN1, BRPF3, ABCA3, EMC10, TRIP11, IFT122, REM2, INPP4A, UGT8, TRAPPC11, CPEB3, USP3, TARBP1, CSPP1, AHCTF1, KRIT1, LUC7L, ITLN2, TTF1, XRCC1, IL1RAP, PLEKHG4B, MYOF, ORC1, RABGAP1, OR5D13, TMEM70, NLRC4, CDK15, ADCY7, GALR3, KCNMA1, VEGFC, BAZ2A, IFNAR2, SEMA4D, IER5L, AIFM3, STIM1, ARFGAP1, ADAM17, CBX7, LRTM1, FAM181B, PAMR1, STIM2, ACKR1, CAPRIN2, ANKRD9, ASRGL1, JADE3, RBM25, BHMT2, PML, NRROS, ACO1, FMNL3, IFT56, SLC39A8, CCT4, USP6, FAR2, GALNT17, SCP2, ABCG1, ZNF804A, WRNIP1, ST14, AQP4, COL14A1, SLC23A1, EIF1, CFAP92, MAGI2, KCNG3, ZXDC, XPNPEP1, CREBBP, ZNF775, CEACAM6, SLC26A5, PLCE1, GP5, MLXIPL, PDGFRB, KCNH3, CLBA1, PQBP1, RUVBL2, MAN1C1, MFSD11, SSC5D, BLTP2, POR, RP1L1, DACT2, GRIN2B, FBN3, FAM131A, UNC5A, FAM78A, XIRP2, PRPF3, ACTR6, SBF1, NEB, DCUN1D2, USP14, PPL, FLNB, LTBP2, TREX1, CEP350, ITGB8, LRRC47, PCDH12, LRCH4, ADH1C, SREBF2, NUP188, NXPH4, STRN, COX19, EOMES, CERT1, ZMIZ1, POLE, NSD3, DYNC2I2, PPP6R2, LRGUK, NT5C1B, CAPN3, TFAP2B, PPP1R12B, SERINC1, ABCB10, PRDM9, A2ML1, TEK, TFAP2C, ADCY6, BIVM, INCENP, PHKB, AMHR2, AHDC1, BMP8B, ZFYVE16, CH25H, EIF1AD, ZNF816, GPC4, C4orf54, POU2F2, KLHL5, INO80B, CDC45, SLIT2, GGN, TMEM39B, KLHL25, KLHL28, TAMM41, GFM2, OR1K1, KANK2, AP1S3, SLC4A1, DYRK3, WASHC2A, PAPOLA, DHODH, CLIP3, IQGAP1, JPH1, COX15, FES, CSMD2, FLRT3, TMEM107, METAP2, FAM222A, NCAPH, ZNF41, RPS6KA2, AVIL, ITIH1, NWD1, KIF1B, GATA5, TENT5D, INTS13, AP3B2, ADAMTS9, LCAT, DENND2B, ECPAS, MPDZ, ALDH4A1, PDLIM4, GAREM2, CDCP1, BPGM, PHKA2, MRPS22, MTFR1, TLN1, IL20RA, DOCK7, DGKZ, TET1, EYS, EPB41L4B, ARFGAP2, RELA, RIMKLA, OR10G7, PNISR, H2BC14, NDUFS8, CARD8, PPFIA3, ZNF3, MRPS34, FAM110C, FCMR, CAD, APOA1, PACRGL, ZNF263, SPINK5, MSX1, ATM, COPB1, RIOK3, ABCA4, POLH, ZNF32, ADAMTS1, TRIM28, DAAM1, LGALS9B, BCKDHA, GALNT10, TGM6, RGS9, LRRN4CL, BRCA2, MLC1, HSPA4, TP53, HEATR6, PPP6R1, EML4, NPHS1, AIMP2, TAF4, NUDC, TP53BP2, UBR1, DST, RNF169, BTN3A1, HEATR5B, CCL20, LY75, IRF2, CLSTN3, PBX1, LRRC18, ZNF831, DEF6, STUB1, CNTNAP4, CERS4, SLC10A1, TAFA1, INMT, INPP5J, ASTL, ARSD, FUT7, KCTD6, POLD1, PODNL1, NUDT14, FBN1, NCOR2, CASKIN2, PPFIBP2, SLC9D1, DHTKD1, DNAH9, PCDH8, CHEK1, SMARCA1, CYP39A1, OLFML2A, TAF1A, PFKL, TEP1, CUL4A, TP53RK, STEAP2, CD101, TRAT1, PCNT, POLR2I, OOEP, PUS1, FCRL1, SPTA1, COL22A1, TH, SLC13A2, COA8, RHPN2, ZNF551, STMN3, GNAI2, RNF213, SAP18, ATP8B2, PPARGC1B, FAM193A, SNTB1, BMP2K, PPM1D, PTX4, KCNH8, NBAS, MFNG, FOXK2, PKDCC, RHOA, C9orf57, MORF4L2, PARD3B, TAB2, MGAT5B, DMD, SLC26A11, PGM5, RPAP3, FKBP6, F2R, MAN2B1, ZMYM3, SPDEF, GGPS1, AGPAT3, MRPL24, PSME1, TEX11, INF2, ZMYND19, ZFYVE1, DNAH3, ZNFX1, CHTF18, PKD1L1, KCNE5, SLC24A2, EFL1, ZBTB21, SSTR5, POLR2A, TMTC3, TRPC4, COX6A2, NUDT16L1, ALMS1, MICAL2, MPRIP, NOM1, SNX18, CNNM2, BRICD5, TRPC1, KMT2C, LRPPRC, TEAD2, MOS, TMEM201, CILK1, PLA2G6, PLLP, KLHL26, MIER2, LMNTD2, MAP3K4, PIGT, LHX2, CYP19A1, FASN, DMWD, RIN1, ZNF750, ETS2, ZFHX3, ANXA9, BTBD17, INCA1, ZNF75D, PTPN21, DPYSL5, INO80, WHRN, DNAH2, DPEP3, TRIO, NRG3, CORO1B, ZBTB5, THOC6, DOHH, ITPRIP, NES, TRPM2, CHAF1A, B3GLCT, IDH1, SMARCA2, SETD2, NXN, SPAG6, SSH2, NRK, WIZ, BRSK1, CPXM2, HR, KRT76, STAT5B, CLPTM1L, CS, ATXN1L, KRTAP25-1, G3BP2, KLHL4, TAX1BP3, VPS13D, PM20D2, ADGRV1, KCNQ4, PDZRN3, R3HDM2, VCP, GBF1, SUGT1, SLC4A7, CARD11, FAM9C, CLEC14A, TAS2R38, SLC5A7, EPHB4, ZBTB38, TBC1D9, SEZ6L, GPRC5D, SNAPC4, CCR6, TAF7, ACACB, TMEM94, CLIP2, NKX3-1, OR5D14, RTL1, OR51L1, TRAF2, DKC1, CRACD, OBSCN, ILKAP, OPN3, TMEM200A, CDK12, SUPT5H, NSMF, CELF3, OR6K6, MYH6, KPLCE, OTUD3, CD36, NUBP1, ZNF687, SLC43A3, GTF2H1, CTBP1, ADD2, AKAP8L, CLDN23, P4HTM, PLA2G15, UGCG, MDH1, ARHGAP33, SOHLH1, NECTIN2, SLC45A3, FKRP, EBLN2, HS3ST6, SLC5A11, RAF1, DNAJC5G, UVSSA, CARS2, OR51D1, IFT22, MCL1, SULT1C4, PIEZO2, CACNA1E, LIMS1, ARFGEF1, SYNE2, MAZ, F8, ZNF112, GRIA4, CCNI2, KLHDC7A, ARHGAP36, COL4A1, PRIM1, CHRNA3, TCF7L2, MT2A, TJP2, UCP2, UTP6, SEPTIN9, LRRFIP1, ZZEF1, CELSR1, PSMD3, UBA6, ETFDH, CFI, DOK5, ARMC5, PCCA, PPEF1, OBSL1, RBP3, TRIM29, SLIT1, PCDHGC5, PFKM, ADCY10, MCF2L, TFAP2E, USP9Y, HSPBAP1, PADI4, PBX4, INTS11, PLEKHH3, IQSEC2, ANKMY2, WDR18, B4GALNT4, ICAM2, MROH7, ACADS, SLC1A3, KATNA1, TRIM46, TRPC4AP, THNSL2, KMT5C, KCNK3, RRP12, TMC1, CRB3, KDM6B, USP47, RAB3A, ARID1B, JUNB, DDX47, WDR3, PLXNA2, ATP4A, SLC2A8, MSH6, PNPLA2, FAT4, PCDHB3, DCHS2, CDC23, NID2, RHNO1, NHERF1, CCDC88B, DISP3, SUPV3L1, TBC1D2, MANEA, REG1B, TMEM52B, ANXA6, CNTN2, RBBP6, UNC93B1, NPBWR1, SEC16A, C2orf42, ADAMTS18, MED15, CDH19, SOD3, EMILIN2, MAPK4, MTCL1, ZNF618, AGO3, MAGEE2, ACSL3, TOMM20, ACRBP, CHST3, EP400, SPTBN5, WDPCP, RIPK4, BMAL2, PWWP2A, PTPRS, MYO10, BCAR1, ZC3H12A, THOC2, POC5, KLC4, RTP5, RASIP1, CCDC92, THADA, NUP214, ATP10D, CUBN, RAB11FIP1, ITGA4, ADRA1D, GIPC1, CYP2F1, BSN, CAMLG, GC, PTMA, NPC1, RANBP3, SYNE1, DOP1A, ARMCX2, FAM13A, BNIP1, PDK4, COP1, MAP3K3, RAB5C, PCNX1, EMD, PXDN, NOD2, SCN8A, PALM2AKAP2, NRAP, THRA, CIITA, MLF1, ADGRF3, SLC9A4, SNX8, FRYL, ULK1, HSPG2, SLC22A3, SMG9, MAPK8IP2, VSIG2, TRIM3, TMEM254, FCHSD2, C9, LCMT1, NUBPL, MYO1B, DUSP23, TGFB1, GPSM1, HMGCR, DNAAF3, SYN1, ZNF157, MIEF1, GANAB, ITPR3, FADS3, PINX1, ARHGAP1, ZNF256, HSPBP1, CKAP4, MEGF8, ITGBL1, RGS6, TMPRSS2, MYO18A, BDH1, POLN, ANKRD12, TCEA2, FZD9, JPH2, VWA8, EPPK1, FNBP1, SRGAP1, NFATC2, CTSE, XRCC6, IGFL4, SPTLC2, TFDP2, PGP, CDON, BMPR1A, SRRM4, NISCH, OTUD6A, MAN2A1, ASB9, SIPA1L3, ZNF711, LPAR2, ALDH16A1, ZNF277, BAG5, PYGB, TMCO5A, FASLG, ARSJ, LPAR3, ARHGAP35, TMEM115, ANKAR, SYT15, CACNA1D, MZB1, DUOXA2, CCDC50, EXOC1, TECTA, ZIM2, VTN, CSMD1, DZIP3, FBH1, NLRP4, PEPD, NCAPD2, PSRC1, VWCE, AP2S1, CASR, KMT2A, NCAN, FGFR2, FER1L6, CYP26B1, ABL1, ATE1, FOSL2, TGFB3, HUWE1, PLCG2, NOTCH1, IQCN, RNF212, SHISA5, VWA1, PARP10, DLD, TUBA8, RGPD3, URB1, MTUS1, TG, RARA, POC1B, CCDC157, LEPROTL1, CHRNA5, RPL3, EXOC3L4, LOXHD1, LRRFIP2, ATF7IP, CAMK2N1, SLC27A5, VWA2, DGCR2, NUBP2, CLTC, RBM12, GEMIN2, PDLIM2, SIX4, AMZ1, HCN2, SATB2, CUL9, ODAD4, ENPP7, CPN1, ZDHHC19, KIRREL1, TBL3, ZNF33A, IRGQ, MLN, PKN2, ASB16, ANGPT4, LANCL1, NFKBIZ, KDM5C, TRIM4, ZC4H2, TMPRSS9, GPR50, POFUT4, PCIF1, GRM8, NRG2, EHMT1, BEND4, SF3B1, RCN3, BACE2, USP32, DYNC1H1, DOCK6, PDS5A, CABIN1, CFAP298

Column: cd-21-0291_supplementary_table_4_suppst4.xlsx-GBM065_Re-5-Ensembl_Gene_ID
Caption: Click here for additional data file
Genes (644): ARMCX2, SUPV3L1, LIG1, PMS2, GRM7, CETN2, OTOP1, ZNF33A, PEX5L, MYH6, ZFAND1, CNOT6, BCAT1, PADI1, PRPF3, IGSF9, ACSS2, GREB1, NUP133, PRDM8, NEK4, MDN1, UROC1, INO80, GPR108, BEGAIN, LARS2, TBL3, KLHL35, KDM4B, PIKFYVE, MYB, RASSF1, SYNE1, ZIC4, GLDC, OR4D10, CROT, PPIL6, MAP1S, MAGI2, DIP2A, MRPL14, RGN, XRCC5, GAB4, MLH3, MYPN, MAP3K2, TBC1D4, VPS9D1, PPP2R5A, PLXNB1, NT5M, SIGLEC1, PRR27, PURG, CDH1, OR5AP2, CCDC92, SYNJ2, LETM2, KIAA1671, PHF2, UNC13D, SUV39H1, CCNI2, KRT7, HAUS8, H2BC14, USP45, FLOT2, ZNF836, ABHD15, GRK5, PTGIS, STRIP1, BZW2, GSX1, RUBCNL, MYO1D, CNTN3, FBH1, NPW, ACAA1, PPID, AHDC1, FMNL1, CAVIN2, KCNN4, FASLG, SLC45A4, USP48, RAP1GDS1, PLCB3, ERC1, TMEM143, GGT1, MAD1L1, ZBTB24, TCERG1L, SPIRE2, MYO1B, KPRP, AMMECR1L, ZNF549, ASH1L, ACTR1B, IL12B, BCL2L13, NTRK1, STK10, MYH7, ARAF, TNFRSF11A, LDHD, ADPRS, SRPK3, SCUBE1, TNNC2, CERKL, P2RX5, SLC39A8, SLC25A47, ADAMTS1, ANK3, ELMO2, UBTF, COG1, SLC39A4, RDH14, EIF4G2, NOXRED1, CTSK, DHX38, NDUFB6, PCM1, SPICE1, SARS2, POU2F2, PDK1, FCMR, ADAMTS8, FLNC, FGF2, BFSP2, XPC, BMP2K, AGRN, KANK1, CSRP3, PRSS35, SLC52A2, DUOX2, BRPF3, MRM2, MYO7B, FLRT1, ZDHHC3, KLHL5, STIM1, KMT2C, GRTP1, DYRK3, C1orf50, ADAR, GPR107, NETO1, ARAP3, RILP, AAMP, PIAS3, ITIH2, PTPRE, HSPA9, STC2, MAOA, NOTUM, COL6A1, CASKIN1, GPANK1, KIF16B, ENO2, RMDN3, NONO, SUSD2, PRTFDC1, APOC4, NEB, PNMA8B, PPM1E, MRE11, TRPC4, ALDH3A2, CPB1, CRISP1, CHADL, ESPNL, PATL1, NCAPG2, TAB2, PODXL2, TRAPPC9, URI1, MAB21L2, PYGB, EDC4, ADAM33, ACSL3, TECRL, FLNA, PP2D1, EXOC1, DUSP28, CACNG1, WDPCP, ACTRT1, TP53, RPTN, MYOZ3, PPP1CA, STOML1, MPP2, RCC2, POLR1D, RBM43, TIE1, SULT1C4, CASP3, WHRN, RAE1, RIPPLY2, PLCL2, TMEM131L, DYNC1H1, PPP6R1, SNRNP200, CARMIL1, HIF3A, MFN2, FBXL16, DPP9, COMMD4, TRAT1, UCN3, NCKAP5L, APC, AVPR2, MSH6, WIZ, CUBN, CSMD2, RELT, PTPRM, CCNT1, IDH1, NF1, TARBP1, CSRNP1, RHBDF1, PLEKHG5, MUC15, DHX30, MS4A5, DEF6, UFL1, XPO7, DHDH, KCNB2, TBC1D30, SENP7, CALB2, VGF, ACLY, NQO1, PPP1R12B, IKBKE, HCN4, DCTN1, TTC12, INPP5E, CILK1, KCNV1, SOX7, ACSL5, FRAS1, FHL1, NPRL3, VIM, PDE3A, CLIP1, COPA, EVPLL, C9, SSTR5, KRT82, TBC1D1, KAT6A, PPP2R1B, ASIC3, SIRPB1, FGF10, FDFT1, ESCO2, GRIP2, KDM3B, BCL6B, RFC3, SMPD3, CCDC63, HS3ST1, MRPL22, NPSR1, GPR6, DYNC2I2, PREP, HELQ, ARRB2, CNOT1, MRPL57, PICALM, ZFP64, CPZ, SLC22A3, PLPPR3, POLQ, COL4A6, ASXL3, SGCE, CLTA, NSD2, NCAPH, NIBAN1, L1CAM, NLGN3, TRIM49, MED12L, MLXIPL, LCA5L, DOCK7, SLC24A1, GALNT4, ARHGAP17, ZNF532, RGPD8, LMAN1L, ZC3HC1, KLHL41, BNIP5, SETD3, TPO, PDCD11, AMIGO2, SLC20A2, MYO10, SPTBN1, CSF1R, NIN, BSDC1, DGCR6L, RAB3GAP2, ZNF777, SEPHS2, CHD4, FZD9, PXDNL, ALX1, MMD2, VIRMA, PEDS1-UBE2V1, DENND4A, ATP2B4, NBEA, UNC50, IPMK, DEF8, E2F4, IL4R, CNTNAP1, TET3, FKBP4, LPAR3, TUBA3E, CFAP74, ASPSCR1, PRPH, GPRC6A, OR4B1, MRPS35, MYOF, DGLUCY, DST, KPNB1, KNL1, POU2AF2, LMNB1, ANGPT1, TAS1R1, TMEM268, LGI2, ZNF616, ILKAP, CFAP61, IGSF1, RC3H1, COL22A1, PIP5K1C, CDH9, OBSCN, LDB2, CLASP2, YLPM1, TMEM45B, CCS, CUL4A, CCL28, TUT7, ITPR3, PDK4, LOXL1, ANO2, THSD1, ATOSA, KRIT1, NRL, CORO2B, SNX33, NPHP3, IQSEC2, BCL2L15, SATB2, IQUB, ZFYVE16, BRD8, TRIP11, ARFGEF3, RPGRIP1L, RBM10, KLHL40, RFX4, ARSG, ZNF318, CDC7, PAH, ZNF77, CFL1, TASOR2, EML3, STC1, ICE1, KLHL13, FANCC, OTOF, DTNA, CACNA1S, KDM5A, RRP12, REEP4, MAP4K4, OR6C2, TNIP1, NOTCH2, SCN8A, AKAP6, SEZ6, CSMD1, DNMT1, PRAM1, RBCK1, ABCA4, PHTF1, KLHDC10, SLC35G2, YWHAQ, LRCH4, UQCRC1, NOS3, TBC1D9, MCL1, GNRHR, IGF2R, OTUD6B, ADGRA2, KDM2B, GSTM5, ZBTB20, FUCA1, BANF1, FBXO34, PIP4K2B, CPSF2, JKAMP, GABRB1, PCBP2, MYO9B, DPH1, LHX2, NDUFS2, POLL, WDR7, ZNF567, BLTP1, ENOX1, NCOA3, EEF1A1, FBXL19, TEX11, KCTD5, DSC3, APOBR, CAMSAP2, ARID3B, CDK5RAP2, RCN2, CLIP4, LRRC63, LIN28A, FBN2, WDFY3, ALG5, CMTM6, UBR4, TTLL5, LAMC2, DNAJC13, QRICH2, UBAC1, APPL2, SPINK7, H3C4, EPHA6, C8orf74, GCHFR, TRAK2, MAN2B1, INCENP, ANO3, PLS3, HOXD9, EFNB3, TLL1, MON1B, RAB11FIP1, SLC34A2, MCM7, WDR45, KBTBD7, ASCL5, KAT2B, KRTAP13-2, KMT2B, GRN, GAL3ST1, TSNARE1, ANKRD17, PAX7, IPO11, RASAL1, SLC39A10, TAF12, FCGRT, ATP6V1H, PCDH8, OR2T10, WDR27, ZKSCAN1, DCBLD2, ARID1A, PRR35, DHCR7, ADAMDEC1, ZBTB4, KYAT3, ZNF200, TMPRSS2, WNT10A, NOD2, CPEB3, CDC37, TGM6, SUMF2, CNTD1, DDX54, LRMDA, HELZ2, RRBP1, KALRN, TSC22D4, HOXD8, GASK1B, EVC2, PTPRZ1, CUX2, TMED9, LTBP3, CNOT2, MTHFS, SMURF2, FZD1, ADAM20, SSC4D, WNT2B, TBCD, MAK, VPS35L, SYNE2, SYNJ2BP, PRDX2, ASCL2, ITGA2B, MC2R, HS1BP3, PON2, SDHC, P2RY2, RET, PCDHGA7, KITLG, BTAF1, UCHL3, MEPCE, ABHD4, FMO4, ENTREP1, ABCD3, LRRC17, SORL1, KRT24, KCNA5, STXBP1, SLC12A8, PIK3CD, KANSL1L, PTK6, EFCAB14, PARD3, AFAP1, FER1L6, PTGIR, EYA3, ITGA11, CFAP299, CNTRL, SNTB1

Column: cd-21-0291_supplementary_table_4_suppst4.xlsx-GBM065_Re-5-Gene_Name
Caption: Click here for additional data file
Genes (645): PYGB, NF1, LTBP3, ZNF33A, RGPD8, KBTBD7, WDR7, SARS2, LDB2, IL12B, PICALM, MEPCE, DEF8, CASP3, TMEM143, KCNV1, ACTR1B, MDN1, CHD4, TASOR2, ATP2B4, IGF2R, FHL1, MS4A5, DUSP28, TMEM45B, DYNC1H1, RFC3, IQUB, RAE1, ASPSCR1, GCHFR, UNC50, TTC12, PRR27, ITGA11, CNOT2, RCC2, MLXIPL, GSTM5, SMURF2, KLHDC10, SETD3, TPO, GAL3ST1, BLTP1, SPINK7, C9, ERC1, TAS1R1, KRT24, GPRC6A, EIF4G2, APOBR, IDH1, SYNE2, USP45, COPA, TCERG1L, STXBP1, CUBN, DUOX2, KITLG, CAMSAP2, MAB21L2, MLH3, PIP5K1C, MYO7B, TLL1, PODXL2, NIN, APOC4, ADAMTS8, NCAPG2, RAP1GDS1, ACTRT1, FBXL16, ABCA4, ZFP64, TRIP11, ZBTB4, NUP133, KLHL5, RPTN, PLXNB1, BMP2K, INCENP, TRAPPC9, NRL, ZFAND1, SCN8A, PPIL6, HCN4, LIN28A, CNOT6, DHDH, EEF1A1, PLEKHG5, GSX1, SRPK3, CSMD1, HELQ, FER1L6, WHRN, TBC1D30, CLASP2, TAF12, VIM, KMT2B, PCDH8, CARMIL1, CCL28, BCL2L15, UCN3, KLHL13, PNMA8B, BNIP5, POU2F2, TGM6, ZIC4, DHX38, CDH9, MYO10, CLIP4, PLCL2, TNFRSF11A, PLCB3, ADAM33, NCOA3, CILK1, NCKAP5L, DSC3, CNOT1, MRE11, CNTNAP1, ARFGEF3, ESPNL, PLS3, PTGIS, WDR45, DGLUCY, TUBA3E, QRICH2, WIZ, MAGI2, KCNN4, LDHD, ZFYVE16, CPEB3, MCL1, BRD8, NEB, GRM7, PTPRM, JKAMP, GREB1, MAN2B1, TMED9, SUV39H1, LRMDA, RASSF1, ADGRA2, DCBLD2, ZNF200, HOXD8, MAP1S, PRDM8, EFCAB14, OR5AP2, PCBP2, SUMF2, XPC, ZC3HC1, SLC39A4, EDC4, GNRHR, BANF1, HS3ST1, MYH6, KIAA1671, KNL1, NCAPH, PTPRE, SLC39A8, SLC35G2, BSDC1, KAT6A, LHX2, LOXL1, UBR4, ZKSCAN1, KLHL41, PPP1R12B, KDM4B, ESCO2, KDM2B, GRTP1, PRAM1, KIF16B, LARS2, PXDNL, PTK6, CROT, CCNI2, ADPRS, HAUS8, LRCH4, SIGLEC1, THSD1, ILKAP, PPP1CA, ANGPT1, TSC22D4, SLC24A1, PHF2, AKAP6, RIPPLY2, DCTN1, ARID1A, AMIGO2, CTSK, EFNB3, TAB2, ZBTB20, PPM1E, OR2T10, CRISP1, ASCL2, HS1BP3, IPO11, KCNA5, PPP2R5A, TARBP1, CUL4A, FMNL1, VPS9D1, SLC12A8, PURG, KLHL35, PPP2R1B, NDUFS2, FBH1, SOX7, ADAMDEC1, ACSL3, ALDH3A2, MYOZ3, MYO1B, ARMCX2, PEDS1-UBE2V1, FGF2, PRTFDC1, MPP2, PRPF3, MAK, SIRPB1, ASH1L, DDX54, MED12L, ACSS2, PDE3A, PAH, PEX5L, VIRMA, ARRB2, SLC22A3, PON2, POU2AF2, KALRN, RHBDF1, DNAJC13, AVPR2, IPMK, SGCE, TRAT1, RMDN3, MAP4K4, HIF3A, NEK4, OR4D10, INO80, TET3, EYA3, MAD1L1, PDK4, YLPM1, SYNJ2, ALG5, FBXL19, SEZ6, DENND4A, SUPV3L1, TBC1D4, GALNT4, CMTM6, FGF10, GRK5, BRPF3, RBM10, RILP, NPHP3, KLHL40, ATP6V1H, CETN2, PIKFYVE, ARAF, MRPS35, STRIP1, RUBCNL, APC, IQSEC2, KRTAP13-2, GASK1B, LMAN1L, ZNF836, MRPL22, GLDC, TMEM131L, MYOF, IKBKE, FZD1, RAB11FIP1, WDR27, ASCL5, CLIP1, REEP4, E2F4, GABRB1, NPRL3, PCDHGA7, XPO7, LCA5L, CSF1R, PREP, DHCR7, KPNB1, H2BC14, VGF, AMMECR1L, HSPA9, IL4R, OTUD6B, MYB, ABHD15, WNT2B, ACSL5, MYO9B, FCGRT, NSD2, BFSP2, ANO3, FKBP4, GPR107, FANCC, MAOA, MYO1D, RDH14, CASKIN1, MRPL14, ACAA1, STOML1, SPICE1, DIP2A, ASXL3, RFX4, WNT10A, FBN2, SSC4D, LPAR3, C8orf74, EML3, TNNC2, ANO2, KRIT1, SULT1C4, UCHL3, RASAL1, NPW, CNTD1, CERKL, OTOF, GPANK1, ZNF549, PCM1, KYAT3, IGSF1, FUCA1, GRIP2, CCDC92, COL6A1, KANK1, FMO4, SLC20A2, TECRL, UNC13D, SENP7, BCAT1, CFAP74, TIE1, INPP5E, OTOP1, ELMO2, GPR108, NOS3, FASLG, MFN2, SMPD3, OR6C2, GRN, CPSF2, EPHA6, PRSS35, OR4B1, POLR1D, H3C4, UBTF, DHX30, SUSD2, PDCD11, CDH1, COL22A1, SPIRE2, KCTD5, NOD2, PHTF1, POLQ, KPRP, PMS2, TRIM49, ANK3, MC2R, ARHGAP17, TBL3, CAVIN2, ZNF77, MAP3K2, USP48, NOTCH2, SYNJ2BP, ARSG, STC1, MTHFS, ZNF567, LRRC63, SSTR5, SLC52A2, RAB3GAP2, ZNF532, UFL1, KDM5A, SCUBE1, COG1, PRR35, SDHC, ENO2, STC2, CDK5RAP2, PRDX2, SPTBN1, ADAR, FCMR, SEPHS2, PIAS3, OBSCN, MUC15, PALM2AKAP2, MSH6, KAT2B, PTPRZ1, FDFT1, SLC34A2, KDM3B, DYNC2I2, APPL2, NONO, ABCD3, PPP6R1, ARAP3, TBCD, TRAK2, L1CAM, GPR6, PPID, MYH7, WDFY3, SNRNP200, SYNE1, STK10, ZNF318, MRPL57, TUT7, ASIC3, PIP4K2B, BCL2L13, SORL1, LIG1, EXOC1, NPSR1, DEF6, NBEA, PP2D1, CCS, GAB4, TBC1D1, FBXO34, ZNF777, EVC2, COL4A6, DYRK3, NOTUM, MMD2, PDK1, EVPLL, STIM1, CFAP299, KMT2C, XRCC5, KCNB2, CDC7, GGT1, URI1, ZBTB24, DGCR6L, RRP12, CSMD2, P2RY2, DPP9, SLC25A47, TRPC4, POLL, LMNB1, ANKRD17, BTAF1, CFL1, C1orf50, CACNG1, HELZ2, COMMD4, VPS35L, FZD9, UROC1, ARID3B, HOXD9, CDC37, MON1B, CALB2, ZDHHC3, IGSF9, BZW2, NETO1, CNTRL, LAMC2, ITPR3, UQCRC1, CNTN3, P2RX5, TEX11, AHDC1, AAMP, TNIP1, PRPH, FLNC, ENTREP1, KRT82, FLOT2, CPB1, CUX2, RCN2, TP53, PIK3CD, MRM2, RGN, SATB2, CHADL, TMEM268, NTRK1, TSNARE1, TBC1D9, NT5M, WDPCP, CCDC63, ALX1, DOCK7, CORO2B, CCNT1, ICE1, CSRNP1, RBCK1, RBM43, SNTB1, ABHD4, FLRT1, ZNF616, DST, ITGA2B, FLNA, CSRP3, ITIH2, NLGN3, RRBP1, RET, NOXRED1, RC3H1, AFAP1, SLC39A10, MYPN, YWHAQ, TMPRSS2, CPZ, ADAMTS1, ADAM20, ENOX1, NIBAN1, RELT, LGI2, DTNA, DPH1, BEGAIN, ATOSA, PAX7, PATL1, CLTA, AGRN, NQO1, PADI1, SLC45A4, KANSL1L, MCM7, LRRC17, CFAP61, PARD3, FRAS1, LETM2, NDUFB6, TTLL5, CACNA1S, UBAC1, BCL6B, DNMT1, SNX33, RPGRIP1L, PTGIR, KRT7, ACLY, PLPPR3

Column: cd-21-0291_supplementary_table_4_suppst4.xlsx-GBM065_Re-Pri-Ensembl_Gene_ID; cd-21-0291_supplementary_table_4_suppst4.xlsx-GBM065_Re-Pri-Gene_Name
Caption: Click here for additional data file
Genes (111): SCN8A, PLCB3, CSDE1, COLGALT2, PLCD1, TP53, PEX6, GSTP1, PCDH19, IDH1, KIF3A, ENAM, PIK3CD, AP1S3, NUDT12, ALKBH6, ASB13, SYNE1, AGAP1, ADAP1, CNTNAP4, TPTE2, TET3, TRPC4, MYCL, PPFIA3, ANKDD1A, ADM2, PHF3, USP11, PLEKHN1, NUP107, DENND1A, PREX1, BRS3, OGDHL, KLK2, POU2F2, LHX2, EEPD1, TRIM28, SMARCC2, KLHL5, CASZ1, CCNB3, FNBP1, GATB, NCOR2, HSPBAP1, KCNH3, ZSCAN32, BOLA1, CCDC81, NPIPB5, PPP1R9B, CRTC1, MYT1, PHKA2, PCOLCE, TP53INP2, ENTPD3, PKN3, TLE3, CMTM8, MATN2, PDZD7, PLPP6, OBI1, TUT4, NKAP, HSPG2, POLN, LAMA1, OSBP, ZDHHC8, EME2, CTPS2, GPR143, FASLG, LMNA, BBX, KLHL31, LAMA5, CTSB, DKK3, PISD, TEX29, PUS7, ZNF768, AK3, KMT2B, FKBP15, PNPLA6, CLCN1, SYDE1, ADCY4, CELA2B, SATB2, INKA1, POLQ, ATP1A2, ATRX, PRELID1, CNDP2, SLC38A11, MSLN, IDI2, BCAN, PCIF1, PRPF3, ATAD2B

Column: cd-21-0291_supplementary_table_4_suppst4.xlsx-GBM069-2-Ensembl_Gene_ID; cd-21-0291_supplementary_table_4_suppst4.xlsx-GBM069-2-Gene_Name
Caption: Click here for additional data file
Genes (61): KL, TRPC4, NOTCH4, TULP2, ARHGEF5, SMC4, SERPINA3, PRAMEF7, AP4B1, TDP1, HMX2, COG3, PRAMEF4, ATP6V0A1, PDS5B, KCNG2, NF1, EID2B, GGCX, COL1A2, IRGC, PELP1, SLC26A8, SLC22A6, TUSC2, SLC27A5, SNTA1, SCN9A, MYH13, PAK3, PPM1A, PRAMEF8, PIR, STXBP5, AIMP2, MTREX, PCDH15, ZNF831, ZFPM1, HES4, CPNE1, CHAT, LHCGR, CARD6, DDB2, ADGRA1, ZNF804B, GNB5, GALNT16, DSC1, TPBG, NDST3, XYLT2, PPARGC1B, PHC1, TBC1D3K, PEX1, SEC14L5, TXK, VWA2, CYP7A1

Column: cd-21-0291_supplementary_table_4_suppst4.xlsx-GBM069-3-Ensembl_Gene_ID; cd-21-0291_supplementary_table_4_suppst4.xlsx-GBM069-3-Gene_Name
Caption: Click here for additional data file
Genes (53): PRAMEF4, PIGA, KCNG2, HDAC4, TDP1, ZNF831, HES4, TRPC4, SLC27A5, MTREX, SERPINA3, COG3, AIMP2, CPNE1, TBC1D3K, ADGRA1, COL1A2, XYLT2, GNB5, PRAMEF8, DSC1, AP4B1, TPBG, IRGC, SEC14L5, ZNF804B, NF1, STXBP5, HMX2, SLC22A6, SNTA1, OR4N4, DDB2, PDS5B, EID2B, SMC4, VWA2, PPM1A, UNC5A, CYP7A1, PRAMEF7, TULP2, SLC26A8, NDST3, MYH13, TXK, GALNT16, PELP1, PEX1, SCN9A, CHAT, CACNA1E, NOTCH4

Column: cd-21-0291_supplementary_table_4_suppst4.xlsx-GBM070-1-Ensembl_Gene_ID; cd-21-0291_supplementary_table_4_suppst4.xlsx-GBM070-1-Gene_Name
Caption: Click here for additional data file
Genes (74): MIIP, SDK1, GPALPP1, TP53, GYG1, ATP4A, ADAMTSL3, HCN1, TRIM55, CDC42BPB, ZNF469, PAPPA2, ARHGAP11A, TENT5D, TAS2R39, IGF2R, DBNL, KCNA4, TCF12, PRKDC, WNT16, HUWE1, LHFPL3, GPR3, HID1, TTC9B, TNXB, CDH4, SLC6A3, PGAP4, MISP, POU5F1B, GPR179, PRAMEF17, TRIM58, PTPRU, RBM5, FOXC2, NCOR2, PGAM4, PKHD1, CHST2, SNAP47, MTMR8, CARD10, NR4A3, NR1H4, PANK4, MARCHF9, PHLDB2, MROH2B, OR8H3, POM121L12, ETFA, ARMC2, CYP2A7, CELSR3, KANK1, MPRIP, SYT6, HAS1, LAMC2, ZMYND19, FCMR, NLRX1, LRFN5, TK1, MYOCD, BIN2, RAB9A, AKAP13, DRC5, PIK3CG, ATCAY

Column: cd-21-0291_supplementary_table_4_suppst4.xlsx-GBM070-2-Ensembl_Gene_ID; cd-21-0291_supplementary_table_4_suppst4.xlsx-GBM070-2-Gene_Name
Caption: Click here for additional data file
Genes (78): ARHGAP11A, MTMR8, FOXC2, WNT16, LAPTM4A, LAMC2, MIIP, ZMYND19, PIK3CG, RBM5, PRAMEF17, NR1H4, GYG1, IGF2R, OR8H3, TRIM58, NCOR2, TTC9B, TENT5D, GPR179, MPRIP, ERP44, WNT9A, TRIM55, TNXB, PHLDB2, MARCHF9, SDK1, ZNF469, SLC6A3, BIN2, SNAP47, PGAP4, POU5F1B, KCNA4, HUWE1, PANK4, CDH4, NLRX1, CARD10, ADGRA3, PKHD1, HCN1, ADAMTSL3, PAPPA2, RTN3, POM121L12, FCMR, LRFN5, SYT6, NR4A3, KANK1, TP53, HID1, TAS2R39, PTPRU, CYP2A7, MROH2B, C18orf63, DBNL, TCF12, PGAM4, LHFPL3, ATP4A, LRBA, DRC5, ATCAY, ETFA, GPALPP1, MISP, TK1, CDC42BPB, RAB9A, PRKDC, ELOVL4, CHST2, HAS1, ARMC2

Column: cd-21-0291_supplementary_table_4_suppst4.xlsx-GBM070-3-Ensembl_Gene_ID; cd-21-0291_supplementary_table_4_suppst4.xlsx-GBM070-3-Gene_Name
Caption: Click here for additional data file
Genes (33): LAMA1, ATCAY, SNAP47, TK1, MARCHF9, HUWE1, TRIM55, TP53, TENT5D, ARMC2, FOXC2, PGAP4, MAP3K7, TCF12, TTC9B, PKHD1, PRKDC, HAS1, SDK1, FCMR, ADAMTSL3, LAMC2, CARD10, CDC42BPB, PTPRU, RTN3, PANK4, DRC5, ATP4A, RBM5, ZNF469, MTMR8, MPRIP

Column: cd-21-0291_supplementary_table_4_suppst4.xlsx-GBM074-1-Ensembl_Gene_ID
Caption: Click here for additional data file
Genes (51): AXL, BARX2, NPAS3, DNMT3A, PTEN, SULT1E1, KIF4B, FLG, STK26, KRT12, TRIM71, CCSER1, DLX5, SLC9A3, PWWP3A, DEFA1, WDR13, IFNW1, PCDHGA2, PDE6A, FAAH2, TRIML2, UMODL1, DEFA3, RERE, ALS2CL, GSTA1, KCNV1, DEFA1B, HERC4, OR52B2, MAGED2, SKI, VWA5A, NLRP2, KCNH8, GABRA5, SUZ12, ZAN, FAM47A, VPS35L, OR10G9, MCM4, ZCCHC13, TNFSF9, RFX4, STAG2, IRF2BP1, GRK2, CLCN1, UBR7

Column: cd-21-0291_supplementary_table_4_suppst4.xlsx-GBM074-1-Gene_Name
Caption: Click here for additional data file
Genes (50): IRF2BP1, CLCN1, HERC4, DEFA1B, AXL, FAM47A, VPS35L, DNMT3A, KCNV1, KCNH8, OR10G9, SKI, CCSER1, UBR7, NPAS3, TNFSF9, GABRA5, DEFA3, ALS2CL, TRIM71, SUZ12, ZCCHC13, PCDHGA2, FLG, MCM4, FAAH2, ZAN, MAGED2, GRK2, GSTA1, VWA5A, NLRP2, STK26, PTEN, IFNW1, PDE6A, KIF4B, SULT1E1, DLX5, SLC9A3, OR52B2, WDR13, UMODL1, RFX4, STAG2, KRT12, BARX2, TRIML2, DEFA1, RERE

Column: cd-21-0291_supplementary_table_4_suppst4.xlsx-GBM074-2-Ensembl_Gene_ID; cd-21-0291_supplementary_table_4_suppst4.xlsx-GBM074-2-Gene_Name
Caption: Click here for additional data file
Genes (51): KCNH8, SULT1E1, NLRP2, DHX16, CCDC81, GABRA5, STK26, FAM47A, ZAN, SLC9A3, ZCCHC13, KIF4B, BARX2, DEFA1B, PCDHGA2, IRF2BP1, RFX4, ALS2CL, SKI, CCSER1, UMODL1, GRK2, TMEM158, UBR7, DEFA3, FLG, VWA5A, TRIML2, TNFSF9, CLCN1, ABCA13, HERC4, GSTA1, DEFA1, CLEC2B, MPDZ, GAGE13, CRTAC1, NPAS3, DNMT3A, MAGED2, WDR13, MCM4, KRT12, STAG2, OR52B2, SLIT3, HELLS, OR10G9, PPP6C, SUZ12
